Paper: PMC6802628
Gene lists read by software from the paper's tables and supplementary files (Rummagene). Names were converted to human gene symbols, whatever the organism studied; row order is not kept.

Column: 12276_2019_301_MOESM1_ESM.docx-0-Name
Caption: Our qPCR method was based on previous experiments**1**  Supplementary Information
Genes (12): GAPDH, HDAC2, HDAC8, HDAC1, HDAC7, HDAC10, HDAC6, HDAC5, HDAC4, HDAC9, HDAC11, HDAC3
